Paper: PMC5853120
Source: Rummagene, which extracts columns of genes from supplementary tables. Genes are given as human symbols even where the study used another organism, and not in the table's order.

Column: v1.xml-Table_2-Gene
Genes (6): ERCC4, FANCI, FANCM, BRCA2, FANCA, SLX4

Column: v1.xml-Table_3-Unnamed_0; v1.xml-Table_5-FA_Gene
Genes (10): FANCL, FANCD2, FANCI, FANCM, FANCG, FANCB, FANCE, FANCA, FANCF, FANCC
